Paper: PMC7054623
Gene lists read by software from the paper's tables and supplementary files (Rummagene). Names were converted to human gene symbols, whatever the organism studied; row order is not kept.

Column: ajas-19-0284.nxml--Gene
Caption: lipid transport in the liver and duodenal epithelium have been reported in Tables 6, **7**  Associations between expressions of genes related to lipid transport in duodenal epithelium of meat-type ducksACEALBCD36FAXDC2CHKAAPOH
Genes (6): ACE ALB APOH CD36 CHKA FAXDC2
